Source: Rummagene, which extracts columns of genes from supplementary tables. Genes are given as human symbols even where the study used another organism, and not in the table's order.

Genes (5): SFN, YWHAG, RAC1, CEACAM1, VTN
Column: pathophysiology-28-00003.nxml--Human_Protein
Caption: and CC annotations, with small differentiations in each case. This finding is highlighted in **Table 5**  Combined results of the ToppFun FEA: Overlaps of the annotated genes between the Lung adenocarcinoma, BP GOs and CC GOsRAC1CFHSFNYWHABYWHAEYWHAGYWHAZ

Paper: PMC8830454
